Paper: PMC11864513
Gene lists read by software from the paper's tables and supplementary files (Rummagene). Names were converted to human gene symbols, whatever the organism studied; row order is not kept.

Column: pone.0318300.s003.pdf-0-Gene
Genes (15): CEBPA TP53 SRSF2 DNMT3A IDH2 SF3B1 ASXL1 FLT3 GATA2 EZH2 NPM1 CALR KRAS JAK2 RUNX1
